Paper: PMC10973191
Source: Rummagene, which extracts columns of genes from supplementary tables. Genes are given as human symbols even where the study used another organism, and not in the table's order.

Column: mmc3.xlsx-Sheet1-2000-2023_QIAGEN_All_rights_reserved
Genes (1562): AAMP ABCA1 ABCB4 ABL1 ACAT1 ACAT2 ACBD3 ACE2 ACKR2 ACO1 ACOD1 ACSL4 ACSS2 ACTA2 ACTG1 ACVR1 ACVRL1 ADAM10 ADAM12 ADAM17 ADAM19 ADAM9 ADAMTS18 ADAMTS5 ADAMTSL2 ADAR ADCY2 ADCY3 ADCYAP1 ADGRE2 ADIPOQ ADORA2A ADRA1A ADRA1B ADRA1D ADRA2B ADRB1 AEBP1 AFAP1 AGER AGK AGO1 AGO2 AGT AGTR1 AHR AIF1 AIRE AJUBA AKAP12 AKR1B1 AKR1B10 AKT1 AKT2 ALB ALDH1A2 ALDH1A3 ALK ALKBH1 ALKBH7 ALOX15 AMBRA1 ANGPT2 ANGPTL2 ANGPTL4 ANGPTL6 ANO1 ANXA1 ANXA13 ANXA2 ANXA5 ANXA6 ANXA7 APBB1 APC APLN APLNR APOE APOM APP AR AREG ARHGAP21 ARHGAP31 ARHGAP5 ARHGEF2 ARID1A ARID2 ARID3A ARID5B ARL4D ARRB1 ASAH1 ASXL1 ASXL2 ATE1 ATF1 ATF2 ATF3 ATF6 ATG5 ATG7 ATIC ATM ATN1 ATP2B2 ATP5F1A ATP7B ATP8A2 AVP AXIN1 AXL BACE1 BACH1 BAG1 BAG3 BAIAP2L1 BAK1 BANF1 BARX2 BAX BAZ2A BCAR3 BCL2 BCL2L1 BCL2L11 BCL3 BCL6 BDNF BHLHE40 BIN1 BIRC5 BLACAT1 BLM BLOC1S1 BMAL1 BMP10 BMP15 BMP2 BMP6 BMP7 BMPER BMPR1A BMPR2 BNIP3L BORCS5 BRAF BRCA1 BRD2 BRD4 BTNL2 C1QA C1QBP C3AR1 C5 C5AR1 C9 CACNA1C CALCA CALCOCO1 CALR CAPN6 CAPNS1 CASP1 CASR CASS4 CBX7 CCAR2 CCDC12 CCDC3 CCDC62 CCL18 CCL2 CCL7 CCN1 CCN2 CCN3 CCN4 CCNA2 CCND1 CCNE1 CCPG1 CCR2 CCRL2 CD180 CD2 CD200R1 CD24 CD274 CD28 CD38 CD3E CD44 CD93 CDC20 CDC6 CDC73 CDCP1 CDH1 CDH13 CDK19 CDK20 CDK4 CDK5 CDK5R1 CDK5RAP2 CDK6 CDK8 CDK9 CDKN1A CDKN2A CEACAM1 CEBPA CEBPB CEBPD CEBPZ CELSR3 CFTR CGA CGAS CHEK1 CHI3L1 CHIT1 CHRNA4 CHRNA7 CHUK CIITA CITED2 CKAP2L CLDN2 CLDN7 CLEC4G CLIC4 CLK1 CLK4 CLOCK CLPP CLU CLUH CMA1 CMKLR1 CNOT6L CNR1 CNTF COG7 COL18A1 COL1A1 COL4A3 COL5A1 COLQ COPS5 COX4I1 CPXM1 CR1L CRABP1 CREB1 CREB3L1 CREBBP CREM CRKL CRTAC1 CRTC2 CRYAB CSF1 CSF1R CSF2 CSF3 CSNK2A1 CSNK2B CST5 CTBP1 CTBP2 CTCFL CTLA4 CTNNB1 CTSB CTSG CTSS CUL4B CUX1 CX3CL1 CXCL10 CXCL12 CXCL3 CXCL5 CXCL8 CXCR3 CXCR4 CYB5R4 CYP19A1 CYP1A1 CYP1B1 CYP2E1 CYP51A1 DACT1 DAP3 DAPK1 DBN1 DCAF1 DCN DDB1 DDIT3 DDR1 DDR2 DDX3X DENR DEPTOR DGKZ DHCR24 DHX9 DICER1 DIO2 DIRAS2 DISC1 DKC1 DKK1 DKK4 DLX1 DLX4 DMD DNAH8 DNAJB4 DNASE2 DNM1L DNMT1 DNMT3B DOCK8 DPP3 DPP4 DPY30 DRD2 DSG2 DSP DUSP1 DUSP10 DUSP11 DUSP22 DUSP4 DUSP9 DYNC1H1 DYRK1A DYRK1B DYSF E2F1 E2F2 E2F3 E2F4 E2F7 E2F8 EBF1 EBI3 ECE1 ECHS1 ECSCR EDN1 EDN3 EDNRA EEF1A1 EFEMP1 EFEMP2 EFNA1 EGF EGFLAM EGFR EGLN1 EGR1 EGR2 EHD1 EHF EHMT1 EIF2AK2 EIF2AK3 EIF2B2 EIF2B5 EIF2S1 EIF3E EIF3J EIF4A3 EIF4E EIF4G2 EIF6 ELAC2 ELAVL1 ELOVL3 ELOVL5 EMILIN1 EN1 ENG ENTPD5 EOGT EOMES EP300 EP400 EPAS1 EPHA2 EPO EPRS1 ERBB2 ERBB3 ERBB4 ERCC3 ERCC4 EREG ERG ERVW-1 ESR1 ESR2 ESRRA ETV3 ETV5 ETV6 ETV7 EWSR1 EXO1 EXOC5 EZH2 F10 F2 F2R F2RL1 F3 F7 FA2H FABP3 FADD FAM117B FAM13A FAN1 FANCC FAR1 FAS FBN1 FBXO42 FBXO44 FBXW7 FCGR2A FDFT1 FECH FEN1 FERMT2 FFAR3 FGF1 FGF10 FGF12 FGF18 FGF2 FGF21 FGF3 FGF7 FGF8 FGF9 FGFR1 FGFR2 FGFR3 FGFR4 FKBP10 FKBP1A FKBP5 FLCN FLI1 FLT1 FMR1 FN1 FOS FOSB FOSL1 FOXA1 FOXA2 FOXC1 FOXC2 FOXD3 FOXF1 FOXM1 FOXO1 FOXO3 FOXO4 FOXP3 FSHR FSTL1 FTO FZD10 FZD4 FZD8 FZD9 G3BP1 GALNT14 GATA1 GATA2 GATA3 GATA4 GATA6 GATAD2B GDF11 GDF15 GDF2 GDF9 GFAP GFUS GH1 GHR GHSR GIP GIT1 GLB1 GLI1 GLIS1 GLIS2 GLS GLUD1 GMNN GNA12 GNA14 GNA15 GNAQ GNAS GNB1 GNB2 GNMT GNRH1 GON4L GPD1 GPR151 GPR15LG GPR174 GPR176 GPR39 GPR55 GPS2 GPX1 GRB14 GRIN1 GRIN2A GRN GRP GSN GSR GSTO1 GTF2B GTPBP4 H1-2 H2AX H2AZ1 H4C2 HAS1 HAS2 HAS3 HAVCR1 HBB HBP1 HCAR1 HDAC1 HDAC2 HDAC3 HDAC5 HDAC7 HECTD2 HELLS HEMK2 HEXIM1 HEY1 HGF HHEX HIC1 HIF1A HJURP HLX HMG20A HMGA1 HMGA2 HMGB1 HMGB2 HMGCR HMGXB4 HMOX1 HNF1B HNF4A HNRNPA2B1 HNRNPAB HNRNPK HNRNPR HNRNPU HOXA10 HOXA4 HOXA5 HOXB7 HOXB9 HOXC6 HOXC8 HOXD13 HOXD3 HPSE HRAS HRH3 HSF1 HSPA5 HSPA6 HSPB1 HTATIP2 HTR4 HTR7 HTT HYAL1 IBSP ICMT ID1 ID2 IDH1 IDH2 IDO1 IFI16 IFITM3 IFNA2 IFNA4 IFNAR1 IFNB1 IFNG IFNGR1 IFNK IFNL1 IFNL3 IFNL4 IFRD1 IFT57 IFT88 IGF1 IGF1R IGF2 IGF2BP1 IGF2R IGFBP1 IGFBP2 IGFBP3 IGFBP4 IGFBP5 IGFBP7 IHH IKBKB IKBKE IKBKG IKZF1 IL10 IL10RA IL11 IL13 IL15 IL17A IL1A IL1B IL1R1 IL1RN IL2 IL21 IL25 IL27 IL27RA IL2RG IL3 IL32 IL33 IL4 IL5 IL6 IL6R ILK ILKAP IMMT INHA INHBA INHBB INS INSIG1 INSR INTS13 IPCEF1 IPMK IRF1 IRF2 IRF2BP2 IRF3 IRF4 IRF5 IRF7 IRF8 IRF9 IRGM IRS1 IRS2 IRX2 ISG15 ISLR ISX ITGA11 ITGA2 ITGA9 ITGAV ITGB1 ITGB3 ITGB6 ITIH5 ITK ITPR2 JAG1 JAK2 JUN JUNB KAT2B KAT5 KCNIP3 KCNJ10 KCNJ12 KCNJ2 KCTD10 KDM1A KDM2B KDM3A KDM3B KDM5A KDM5B KDM8 KEAP1 KIRREL1 KITLG KL KLF11 KLF2 KLF4 KLF5 KLF6 KLF9 KLHL13 KLHL9 KLK4 KLKB1 KNG1 KPNA1 KRAS KRT15 LACTB LAMA2 LAMA4 LAMC1 LARGE1 LAS1L LCN2 LCP2 LDHA LDLR LEF1 LEP LEPR LGALS1 LGALS3 LIF LILRB1 LIN28A LIN9 LIPA LIPE LLGL2 LMNA LMNB1 LONP1 LOX LOXL1 LPAR1 LRP1B LRP5 LRP6 LRPAP1 LRPPRC LRRFIP2 LSM10 LTBP4 LTBR LY6K LY86 LYL1 MACROH2A1 MAGI1 MALSU1 MAOA MAP2K1 MAP2K5 MAP2K6 MAP3K1 MAP3K12 MAP3K14 MAP3K3 MAP3K7 MAPK1 MAPK12 MAPK14 MAPK7 MAPK8 MAPK9 MAPKAP1 MAPT MARCHF5 MARK1 MASTL MAT2A MAVS MBNL1 MCF2 MCU MDM2 MED15 MED16 MED28 MED30 MEDAG MEF2A MEF2D MEMO1 MEN1 MEOX2 MERTK MEST MET METTL1 METTL4 MEX3A MFAP5 MFGE8 MFN1 MFSD2A MGA MGAT3 MGP MIGA2 MITF MKNK1 MKX MMP12 MMP14 MMP2 MMP9 MOG MRPL12 MRPL14 MRPS18B MRTFA MRTFB MSC MSI2 MSMB MSTN MSX2 MTA1 MTDH MTO1 MTOR MUC1 MUC3A MXD1 MYB MYBL2 MYC MYCL MYCN MYD88 MYF6 MYL11 MYO1B MYO6 MYOCD MYOD1 MZF1 NAE1 NCF1 NCK1 NCOA1 NCOA2 NCOA3 NCOR1 NCOR2 NDRG3 NDUFA13 NEDD9 NEK6 NEK7 NELFB NEUROG1 NF2 NFAT5 NFATC1 NFATC2 NFATC3 NFATC4 NFE2L2 NFIC NFIX NFKB1 NFKB2 NFKBIA NFKBIB NFYA NFYB NFYC NGF NGFR NGLY1 NIBAN2 NKX1-2 NKX2-1 NKX2-3 NKX3-1 NKX3-2 NLGN1 NME1 NME3 NMNAT1 NNMT NODAL NOG NONO NOS2 NOS3 NOTCH1 NOTCH2 NOTCH3 NOTCH4 NOX4 NPC1 NPC1L1 NPM1 NPR1 NQO1 NR1H3 NR1H4 NR1I2 NR2E1 NR2F2 NR3C1 NR3C2 NR4A1 NR4A2 NR4A3 NR5A2 NRAS NREP NRG1 NRP1 NRXN1 NSD2 NSUN3 NSUN6 NT5E NTRK1 NTRK2 NUDT1 NUDT6 NUPR1 NXF3 OGA OGT ONECUT1 OPRL1 ORC2 OSM OSMR OTUB1 OTUD1 OTUD3 OTUD7B OVOL2 OXT P2RX1 P2RY2 PACS1 PADI2 PAEP PAF1 PAFAH1B1 PAK2 PALMD PAPPA PARG PARP1 PARP14 PARP9 PAX3 PAX5 PAX7 PBRM1 PBX1 PCLAF PCM1 PCSK9 PDCD1 PDCD10 PDCD4 PDGFA PDGFB PDGFC PDGFRA PDK1 PDK4 PDLIM2 PDX1 PDZK1 PECAM1 PF4 PFKFB3 PFKP PGAM2 PGR PHACTR1 PHF6 PHLDA1 PI3 PIAS1 PIK3CA PIK3CG PIK3R1 PIN1 PITX1 PITX2 PKD1 PKM PLA2G5 PLAC1 PLAT PLAU PLAUR PLCG2 PLEKHH2 PLG PLK1 PLK2 PLK4 PLSCR1 PML PMS2 PNISR PNPLA2 PNPT1 POLE2 POLR2A POLR2M POLRMT POMC POMGNT1 POR POU2AF1 POU2F1 POU5F1 PPARA PPARD PPARG PPARGC1A PPARGC1B PPIA PPIF PPM1A PPP1R3A PPP2CA PRDM1 PRDM16 PRDM4 PRELP PRKAA1 PRKAA2 PRKAG3 PRKCA PRKCB PRKCD PRKCE PRKCI PRKCZ PRKD1 PRKD2 PRKG1 PRKN PRL PRMT2 PRNP PROC PROCR PROKR1 PRPF4 PRR13 PSEN1 PSMB11 PSMD7 PSME3 PTEN PTGER2 PTGER4 PTGS1 PTGS2 PTH PTHLH PTK2 PTOV1 PTP4A1 PTPN11 PTPN2 PTPN9 PTPRE PTPRJ PTPRR PTPRU PTS PTTG1 PTX3 PURA PXDN PXN QKI RAB9A RABL6 RAC1 RAC3 RACK1 RAD21L1 RAD51 RAF1 RAI14 RALA RALBP1 RAP1GAP RAPGEF4 RARA RARB RARG RARRES2 RASA1 RASAL2 RASSF1 RASSF6 RASSF8 RB1 RBCK1 RBFOX2 RBL1 RBL2 RBM10 RBPJ RC3H1 RC3H2 RCAN1 RCE1 RDH16 REEP3 REL RELA RET RETN RETNLB RETREG3 RFX1 RFX5 RFXANK RGCC RGS1 RGS2 RGS7 RHO RHOA RHOJ RIGI RIPK2 RNASEH2A RNASEH2B RND2 RND3 RNF187 RNF31 RNF5 ROCK1 ROCK2 ROR1 RORA RORC RPL18 RPS15 RPS6KB1 RPSA RPTOR RRAD RRAS2 RRM2 RRP15 RRP1B RUBCN RUNX1 RUNX2 RUNX3 RUVBL1 RUVBL2 RXFP1 RXRA RXRB RXRG S100A14 S100A4 S100A6 S100A8 S100A9 S1PR1 S1PR2 S1PR3 S1PR4 SAA1 SAFB SAFB2 SALL4 SAMSN1 SASH1 SAT1 SATB2 SAV1 SCAF8 SCARB1 SCD SCN1B SCUBE3 SCX SDC2 SDC3 SDHB SEC63 SECISBP2 SELP SEMA7A SENP1 SENP3 SEPHS1 SERPINA3 SERPINA6 SERPINB2 SERPINE1 SERPINH1 SETD1A SETD2 SETX SF1 SF3B3 SFRP1 SFTPA1 SGCD SGO1 SGTA SHH SHMT2 SHOX2 SIAH2 SIGLEC8 SIN3A SIN3B SIRT1 SIRT3 SIRT6 SIX1 SIX2 SKIC2 SKIL SLC13A1 SLC15A4 SLC18A2 SLC22A5 SLC25A13 SLC2A3 SLC31A1 SLC35D4 SLC39A14 SLC47A1 SLC6A2 SLC7A11 SLC8A1 SLC9A3 SLIT2 SLPI SMAD1 SMAD2 SMAD3 SMAD4 SMAD7 SMAD9 SMARCA4 SMARCB1 SMARCC1 SMARCD3 SMARCE1 SMC1A SMC1B SMO SMOC2 SMPD3 SNAI1 SNCA SNED1 SNTA1 SNTB1 SOAT1 SOCS1 SOCS3 SOD1 SORCS3 SORL1 SOX1 SOX11 SOX2 SOX3 SOX4 SOX9 SP1 SP110 SP3 SP6 SPARC SPDEF SPHK1 SPI1 SPNS2 SPP1 SPRY1 SPTBN1 SPTLC2 SPZ1 SQSTM1 SRC SRD5A2 SREBF1 SREBF2 SRF SRSF1 SSTR2 ST6GAL1 STAG2 STAG3 STAR STARD3 STAT1 STAT2 STAT3 STAT4 STAT5B STAT6 STEAP3 STIM1 STING1 STK11 STK26 STUB1 STX18 STX2 STX3 SUCNR1 SUCO SULF2 SUPT16H SURF1 SYT11 SYVN1 TAB1 TAF10 TAF1D TAF4 TAF4B TAF6 TAFAZZIN TAL1 TARBP2 TASL TBK1 TBX15 TBX2 TBX21 TBX5 TCF3 TCF4 TCF7L2 TDG TEAD1 TEAD2 TEAD3 TEAD4 TERT TESC TFAM TFAP2C TFDP1 TFE3 TFEB TFF2 TFPI TFRC TGFB1 TGFB2 TGFB3 TGFBR1 TGFBR2 TGFBR3 TGM2 THBS1 THBS4 THEM6 THRA THRAP3 THRB THY1 TIA1 TICAM1 TIMP1 TIMP3 TLE3 TLL1 TLN1 TLR3 TLR4 TLR7 TLR9 TMEM106C TMPO TMSB4X TMT1A TNC TNF TNFAIP2 TNFAIP8 TNFRSF11A TNFRSF9 TNFSF10 TNFSF11 TNFSF13 TNFSF13B TNFSF14 TNK1 TNRC18 TNRC6B TNXB TOB1 TOB2 TONSL TOR1AIP1 TOX TP53 TP63 TP73 TPH1 TPH2 TPM3 TRAF3IP2 TREM1 TREM2 TREX1 TRIM2 TRIM21 TRIM24 TRIM3 TRIM72 TRPC3 TRPM4 TRPS1 TRPV4 TRRAP TSC1 TSC2 TSC22D3 TSHZ3 TSPO TTC22 TUBB1 TWIST1 TWIST2 TWNK TXNIP TXNRD1 TYK2 UBA7 UBAP1 UBE2E2 UBE2K UBE2L6 UBE3D UBN1 UBQLN2 UBR5 UCHL1 UGDH UQCC3 URGCP URM1 USF1 USP13 USP15 USP18 USP20 USP22 USP28 USP29 USP36 USP8 VAMP1 VCAM1 VCAN VCL VCP VDR VEGFA VEGFD VGLL3 VHL VIM VPS18 VPS41 VTN WAPL WBP2 WNT1 WNT3A WNT4 WNT5A WNT5B WTAP WWTR1 XBP1 XDH YAP1 YBX1 YBX3 YOD1 YTHDF1 YY1 ZBTB10 ZBTB16 ZBTB17 ZC3H12C ZC3H14 ZC3H18 ZC4H2 ZEB1 ZEB2 ZFHX3 ZFP36 ZFP91 ZGPAT ZIC2 ZMYND10 ZNF100 ZNF202 ZNF254 ZNF263 ZNF281 ZNF319 ZNF32 ZNF395 ZNF429 ZNF43 ZNF431 ZNF507 ZNF521 ZNF528 ZNF652 ZNF665 ZNF708 ZNF768 ZNF85 ZNF91 ZYX
